Paper: PMC11377774 (part 7 of 9)
Source: Rummagene, which extracts columns of genes from supplementary tables. Genes are given as human symbols even where the study used another organism, and not in the table's order.

Column: 41467_2024_51767_MOESM7_ESM.xlsx-Markers-Unnamed_6
Genes (1297): RASSF6, HLA-DPB1, EHBP1L1, BUB3, TCL1A, NCAPG, CST6, CTSH, ACTC1, TBL1XR1, RPL28, RPS19, GPR183, GINS2, RBMX, LSM5, RGS14, B2M, RPS27, HNRNPD, PFN1, RASSF2, PBK, PSMG3, NONO, TRAF3, RHBDD1, WDFY4, HDAC1, HLA-DOA, WEE1, MTRFR, CDKN3, THYN1, SPSB3, E2F2, H1-0, CHD4, PLEKHO1, FOXP3, RAD21, CDCA3, HCK, RPL27, HNRNPA1, CYLD, IDO1, MYB, TTC7A, RAB29, PSMA4, FABP5, MAP2K2, ARGLU1, MKNK1, GSE1, RPS26, COA5, ANPEP, CCDC71L, NR4A1, ITGA4, ITM2C, HINT2, ABCA7, SLC46A1, GABARAPL2, MKI67, TPM3, HVCN1, NLGN4X, CD1D, SELPLG, MYL6B, IRF2BP2, RNF7, CIITA, JAK3, SRSF1, CD24, PTPN7, UNC93B1, CD81, C1orf162, BIRC5, HNRNPA3, NPPC, TP53AIP1, SCO2, ST6GAL1, PRDX2, MDM4, BCL2L11, ANXA2, SAA2, HNRNPLL, SNRK, CBX3, PLK1, CCL18, VPREB3, RUFY3, TPX2, XAF1, STAG2, MCL1, LY6D, BMF, GTF3A, IL32, LYPD3, GRN, CD1B, SRSF10, TNFAIP2, YPEL3, CLK1, MAZ, ATPAF1, PPP2R5C, KRI1, CDT1, GALNT7, TBCD, RGS1, CST7, IFNGR2, MXD3, ARPP21, NOTCH3, RPL23A, CCL27, TOP2B, PERP, AP2M1, LEF1, XCL1, MAGOH, SNRPG, DHX58, HSPA1A, MAN2B1, RPS6KB2, SSBP3, MDH1, KRT7, TFDP2, RPL13A, NDUFC1, CD4, ALDH2, PIK3IP1, UHRF1, IRF1, COX8A, FAM107B, CHI3L1, S100A16, NCAPD2, PLAC8, MZT1, SGTA, SPP1, GADD45B, RPAIN, CCNB2, ZNF280D, SUMO1, SIRPG, GSTP1, NICOL1, PGAM2, DLGAP4, DUSP5, STK17B, SNRNP200, SLC15A3, RBM8A, TOX, GGT5, ADAM19, C1R, CDH23, CD247, SKP1, RPL18A, RRM2, PRMT2, H2AX, GMFG, RPL41, SAC3D1, PRMT7, NUF2, RBM33, COL18A1, KIF18B, CD79B, BCL11B, ZBTB18, NUB1, MAT2A, MMP7, DAPK1, IFITM1, C1orf54, MS4A1, WASF2, PNN, CLDN3, SPIB, GAL3ST4, EHD1, BIN1, CEP128, TUBA1B, CD1A, JUNB, PSIP1, MCM3, SPC25, RFC4, PARP14, IL4I1, NASP, GLCCI1, PSMB2, NCCRP1, COXFA4, PRDX1, IFITM2, CD44, BCL7A, NCAPG2, MCM7, NUDT1, HMG20B, PTPN2, RPS14, CTSC, RHOC, SAMHD1, CHRNA3, RPS9, RPL10A, FEZF2, CCR9, TRAFD1, C17orf67, H1-10, SLC25A5, NABP1, GNA15, KLHDC7B, SRSF6, TGFBI, CCL17, SYNGR2, DUT, IRAG2, IFI6, POU2AF1, ZNF444, SRSF2, PEMT, MCM6, COX7B, BASP1, UBE2E3, LGALS9, SH2D1A, DEFB4A, IFI35, A2M, CSN2, LY86, ANO9, PCBP1, FXYD6, TYMP, SLAMF1, ITPR2, ENTPD6, CLDN4, GLRX, SCARA3, STK17A, COMMD3, MAP1A, LAT, KRT14, GSTK1, PRKCQ, NDUFA1, SYNPO2, CPE, MTIF3, SUMO2, PLD4, HLA-DRB1, NDRG2, CWC15, UBE2C, ATP2A3, HLA-C, KRT6A, UBE2L6, IER5, LETM1, GOLGA3, RPL4, CDCA7, LAMTOR5, IL2RB, MMP9, CDCA8, RPL13, RMND5A, S100A9, DDX17, EZH2, PTCRA, COMMD4, TMA7, UBA52, DDX60, PI4KA, CD86, MAPRE2, LGALS2, DUSP4, PTPN6, S100A2, PTMS, CEP70, PLEKHF1, RNASE1, UBB, KLF2, BANF1, CENPW, DAPP1, NAT14, NCF1, TSPAN14, IL10RA, CD3E, ZAP70, ANP32B, PSMB9, IDNK, NDUFB6, DENND2D, CCR7, THEMIS2, ILF3, PRKCB, CALM2, GZMM, RCAN1, TRAT1, RELB, CCNL1, SGK1, NT5C2, ICAM1, SNRPD2, LDHB, CNN2, TUBB, CCNF, HEBP2, RCSD1, HOPX, MRPL22, TRIM28, LUC7L2, LYN, USP7, AIRE, SNRPE, LY75, LGALS3, ID2, ANP32A, CEBPD, DYNC2I2, CENPV, IDH3A, SMC4, IRF7, HP1BP3, KLC2, FLNA, MYO1F, STAT2, TXNIP, UQCR10, TUBB6, CLU, YBX3, MPEG1, POLE, PCBD1, FAM107A, DGKE, MYL9, TIMP2, RPL38, CD63, BCL2A1, TSPAN33, ISG15, SSBP2, SKA2, SH3TC1, TRIM29, ACTN1, IFI30, HLA-DRA, CSK, MPC2, RPL12, MALT1, BTF3, ALPK2, FABP4, ADH5, HMGN2, CCL19, RPL8, ARHGAP15, PSMB8, SIVA1, CD1E, DLGAP5, RPS2, LSM3, CD151, PTPRJ, SSNA1, CD1C, HNRNPH1, HES4, KPNB1, MS4A6A, ESD, HLA-F, TPM4, DBNDD2, SMDT1, HIRIP3, NTHL1, SCML4, SLU7, GALNT2, PSMA7, CORO1A, FEN1, HERPUD1, CD6, SLC7A6, TAPBP, SERPINB1, HERC6, CTSS, PCBP2, GUK1, REEP5, CKB, NARF, TROAP, HNRNPA2B1, CSF1R, PRC1, TBCA, TGFB1, TNFRSF25, PIN4, ADAM10, CTSB, DNMBP, KRT13, CMTM8, HNRNPA0, COX7A1, SRP19, H2AC6, LYPD2, MT2A, KRTDAP, ATP6V0E1, TPT1, MT3, SPC24, TPGS2, SLC8B1, IL21R, METRN, CKLF, HMGN1, TRABD2A, KRT9, HNRNPF, PRRX1, UBE2F, SYNC, LSM14A, HIPK1, RNASE6, AQP3, GPX4, CXCL10, CFLAR, HNRNPAB, NDUFB1, APOL1, RASSF4, S100B, OAS2, UBE2T, CYBB, SLCO2B1, NFKBIA, SPAG5, RPL32, CD48, CD5, CCDC28B, FCRL3, HNRNPH3, CALM3, UBE2B, S100A7, UPF3A, AIF1, WFDC2, MAD2L1, CLEC7A, COTL1, SH3BGRL3, ABLIM1, SNCG, TAGLN2, UQCRQ, ELOVL4, CIB2, GIMAP4, FANCI, HLA-DPA1, APBB1IP, C1QB, PLEKHA2, S100A13, SPINT2, MICAL1, ENOSF1, CD99, CD68, PNKD, MTA3, RMI2, MRPL57, BAX, IMMP1L, MOB1B, DMKN, PLD3, PTGDS, MAN2A1, BAHCC1, LZTFL1, PTEN, CCDC14, IL1RN, COX17, NINL, NISCH, RPL17, ABHD17B, MZT2B, TBC1D4, BMP2K, RHOV, HNRNPK, SERPINB3, RPL26, CTSD, ARPC4, EWSR1, DNTT, TYROBP, SLAMF7, HSH2D, SFMBT2, EVL, INSM1, ZYX, MLLT11, CH25H, PTAR1, SBSN, LIMD2, DSP, VAT1, CCL4, SMPD3, SEC61G, INTS1, LSM4, SATB1, TAP1, PKMYT1, PITPNM2, UBD, PXMP2, UBE2D3, HLA-DQA1, MPHOSPH9, MAFK, PPP1R35, SUGP2, LDLRAD4, LAIR1, DHRS3, RSAD2, MCPH1, RPS6KA1, GIMAP1, CLEC2D, MTF2, SERPINB6, HNRNPU, DNASE1L3, GABRA5, GBP2, ATOX1, RPL9, CDKN2C, GYPC, KIF11, MAD2L2, RPS5, CKS1B, HES6, HLA-DMA, MIB2, TMSB10, KLF13, BCL2L1, MAP1LC3A, HDAC7, ZNF33A, PARP9, NEIL1, RPS6KA4, SAP18, DTYMK, S100A10, EEPD1, TNFSF13, NDFIP1, CLDN7, STARD10, TUBB4B, ZNRF1, DNAJC9, TOP2A, CDCA7L, CD9, ADA, LYZ, TACSTD2, S100A11, CCL21, ACTB, CNFN, TIA1, TIGIT, PCBP3, PCMTD1, C12orf57, SLC29A1, CXCL12, TRADD, GATA3, PIK3C2B, MMP12, LCN2, SEC24B, CALN1, SAMD9L, CST3, PKM, SNRPB, EMP3, LSP1, TCF7, THOC7, BRD8, GCNT4, GMNN, LAMP3, MARCO, PARM1, APBB1, FDCSP, PPP1R9B, PSME2, WARS1, RPL21, DNMT1, CDKN1A, RAB8B, TCF4, SEPHS1, LGALS3BP, TIMM13, CD14, FMNL3, FCRL5, RAG2, TNRC6C, COX7A2, CCNA2, MED30, TFEB, PFKL, CYBA, KRT15, DGKA, KRT16, BTN3A2, RHOH, PLXNB2, TCF19, KRT8, H2AZ1, NME3, ARHGAP22, TCF12, SERPINA1, SERPING1, ALOX5AP, FCER2, CD38, CD74, FLNB, CCL5, ACSBG1, KPNA2, ECE1, PDLIM4, NFATC3, CHFR, SRSF5, GIMAP7, IFITM3, CHCHD10, STAB1, POMP, CENPN, FXYD5, HDAC4, CHD1, CDCA5, DCTN3, FAM111A, S100A14, CSNK2B, SAMSN1, PLEKHG1, HRK, CIMAP1B, BCL3, RCAN3, BTG2, DEK, KRT19, GM2A, CDC25B, S100P, PREX1, ZWINT, PLXND1, CCND3, CCDC50, FTL, RHOF, FSCN1, TMEM176B, IFI44L, BTN3A1, FCGBP, METAP1, PHF3, IFI27, MND1, PPT1, NUP50, PNISR, CD53, UGP2, GLTP, FCER1G, TNFRSF18, LY6E, RAG1, PSMD9, TNC, TNFSF10, ATP1A1, GNG8, DDIT4, ACP5, ARPC1B, COL3A1, CPSF6, RPA3, ATP6V0C, NDUFA6, BLVRA, GZMB, FN1, ID3, HLA-E, GBP4, ITM2B, EVI2A, ANP32E, H3-3B, CD8B, RPS25, METRNL, STMN1, LAD1, GBP1, SOX4, NPC2, CDK6, EEF1G, HADH, APOE, S100A8, NLRC5, HLA-A, MX1, POLR2K, NREP, IL27RA, NDUFB10, CTSL, SAA1, SMC3, RPL27A, CD22, LAP3, TXNDC5, IL13RA1, MEA1, IGFBP7, SNRPF, TRAF4, LCK, CPVL, LBR, IDH2, CEBPB, CENPF, CD19, RPL36, TIMP1, HMGN3, SET, CCDC167, CD47, CLPTM1L, ADIRF, TNFSF12, CBX5, STK11IP, CXCL9, GPX3, ACTN4, TMEM176A, PRSS16, COX6C, PLSCR1, RPS15, MUC3A, HNRNPR, CDK1, ARHGAP11A, KRT23, CENPM, XBP1, TACC3, CEP95, CYTIP, GLRX5, CD79A, SBF1, CGGBP1, LUC7L3, CTDSP2, SCX, PHGDH, CTSA, IL6ST, BATF, ADORA2A, RNASEK, SDC1, KRT5, CYP26B1, SCAI, MGP, PITHD1, IFT25, SERGEF, YBX1, SNRPD1, FKBP3, TGFBR2, STAT5A, TMEM106C, NUCKS1, RRM1, SEL1L3, MVP, TXNL4A, BHLHE40, HLA-B, CDV3, ANAPC16, ELOVL5, GNAI2, TRAF1, NDUFB3, KRT18, YPEL1, PSMA6, C22orf39, RBBP4, CD3D, GTSE1, ISCU, OXCT1, S100A4, GJB6, SMARCA4, CXCL13, PELI2, TBATA, MRPS5, CCL22, KRT1, IGFLR1, ENY2, FXYD3, IFI44, LMNA, ASPM, RPL10, RHPN1, EPHX2, ADAM23, CCNB1, CYTH4, SPINK5, INPP5D, TOP1, OAS3, HLA-DOB, MKNK2, PTK7, RAN, BLK, CSTA, NDC80, PAIP2, MIA, HAPLN3, CCND1, SULF2, TMPO, ZNF496, RGCC, CXCR4, ABCD3, IKZF2, SF3B1, NFKB2, TSHR, NDUFA12, FOXO1, CBFA2T3, PXYLP1, LTF, RPS27A, HBA2, EXOSC8, KIF2C, BST2, LGALS7B, FBXL12, CENPA, CTLA4, ZFP36L1, CARHSP1, SSR4, CLEC2L, ADAM8, TNFRSF1B, CD3G, HBB, RACGAP1, PAX1, ALDH5A1, CXCL14, EDEM1, PLEK, OSBPL5, USP1, MAP3K14, KRT17, SLA, H3-3A, NEURL2, IL4R, STAT1, CD27, IFIT1, PPIA, ARHGEF7, AHNAK, CPAMD8, PLTP, ATP6V0B, RPS18, APOBEC3G, ACAP1, MAP3K12, CHCHD2, PFDN5, AEBP1, LITAF, SLPI, LAPTM5, IRF8, CCL25, ST14, CREG1, NUP214, RORC, TOPBP1, UBL5, VAMP8, TYMS, HMGB1, PTP4A2, HLA-DMB, PAFAH2, IFNGR1, SELL, MUC16, H2AZ2, GFI1, SPINT1, HLA-DQB1, GRAP2, SAPCD2, SRP9, TPRKB, NEIL3, CITED4, TSPO, SERPINE2, UBE2S, HDGF, LDLRAP1, LIME1, DCXR, ASCL1, RPS28, PET100, CD8A, SRP14, USP18, CORO1B, MX2, ILF2, ZBED11, SERPINB9, SAMD1, TNFRSF4, C1QA, MAN1C1, RBP1, DDX39A, IGFBP4, TRIM41, CRIP1, LILRA4, DUSP22, PPP2R3B, CD40, TNIP1, CNPY3, TRAF3IP3, SDC4, ACSF3, LFNG, SLC35E2B, S100A6, CALML5, MACROH2A1, DHFR, ETNK1, GNPAT, NR4A3, PDE4DIP, TNFRSF14, ARHGDIB, GNG11, PTTG1, TSC22D1, PEX5, GAST, RANBP1, FCGRT, RAMP1, KRT10, CALML3, SLBP, IER2, ADAR, CAMK4, ANAPC15, CYB561A3, TRIM22, GSN, CST1, OXNAD1, ARHGEF18, EBI3, BATF3, EPSTI1, ATF5, RPS29, SAT1, RNASEH2B, FBLN5, PABIR2, CXCL16, SRSF3, GAPDH, CTCF, CRIP2, PIN1, SPARC, CTSZ, VIM, SIT1, RNASET2, HJURP, FGL2, PPP4C, HLA-DQA2, AURKB, LAT2, ANXA6, PTMA, DCN, CARD16, IRF4, NUCB2, TENM1, SFN, TMIGD2, YWHAE, C1QC, APOC1, THEMIS, RUNX3, ASAH1, LYST, TUBA4A, TTK, CELF2, PFKFB3, SRGN, NEK6, FOXM1, CD52, LIMS2, MSI2, RASD1, CYP2U1, HNRNPM, SERPINF1, RASGRP1, OAS1, FUS, TMSB4X, CCND2, CDH1, NDUFB4, HLA-DRB5, BUB1, DNPH1, CCDC107, ACYP1, CKS2, DCK, PEA15, GIMAP5, MUS81, KIF22, CDKN2D, TFPI2, NUSAP1, NINJ1, NCF4, CTSV, C7, NPB, SPI1, PSMB11, NDUFAF3, MZB1, SLC46A2, ENTPD1, PIK3CD, CAPG, EPHB6, MPP1, ANXA5, SP100, PCNA, NFKBIE, HMGB2, KDM2B, RBX1, C1S, LGALS1, CCDC3, PLXDC1, STOM, MED13L, FLOT2, PRDX3, PI3, C3, MAL, MRPS18C, ARHGAP33, ATP1B3, RBBP7, ZNF22, CD37, PIM3, MAPK8IP3, STXBP2, SPRR1B, SOD2, UBE2J1, COXFA4L3, SMG1, HMGB3, SLC35A3, CSTB, VPS4B, SBNO2, PHLDA1, CDC20, MSH2, A2ML1, CD83, PDSS1, IRF9, C12orf75, BIRC3, EPB41, FABP6, CERK, JUP, SFPQ, ACOT13, RHEB, UBXN7, BACC1, CSF2RB, CENPU, ASF1B, PDE7A, MT-ND4

Column: 41467_2024_51767_MOESM9_ESM.xlsx-Markers-Unnamed_6; 41467_2024_51767_MOESM11_ESM.xlsx-Figure_7j_k-Unnamed_6
Genes (1202): H3C3, PPIF, HINT1, EVL, IARS1, BAX, SVBP, MPHOSPH9, SNRPD2, RMI2, SNRPF, NDUFV2, SRSF10, PKMYT1, NDUFB6, PARPBP, FBXL12, RBM33, PSMD8, IFT25, PSMB8, VIM, SAT1, CENPW, NONO, KNL1, HAUS1, HPF1, ACTB, TUT4, PPIH, ORC6, PSMB6, CKAP2, MYC, THOC7, ASH1L, SET, SNRPA1, PTDSS1, DONSON, ARL4C, MKI67, RHEB, RACGAP1, PGK1, FYRD1, MRPL15, IKZF2, ADSL, FNBP1, RPL8, ARMCX3, TMEM123, RPL37A, SSB, GADD45GIP1, EIF6, CAP1, SEH1L, VDAC2, EXOSC8, LSM5, RPS16, RAD23A, NDUFA2, TUBB, PTTG1, ODF2, IDH3A, RBMX, LSM6, UBE2T, TOMM40, MAP3K20, SMC2, CD7, RGS2, PMAIP1, ANLN, DDX39A, CNBP, DPF2, TMPO, MTCH2, RSF1, EPHX2, CD52, C12orf75, TALDO1, MRPL13, RNF10, MSH2, RPS10, TOMM22, DCUN1D5, PRELID1, EWSR1, LSP1, PGD, SEPHS2, PXMP2, TAF7, PSME1, CHCHD3, NDUFAF8, TIMM23, PTPRCAP, CALR, CCNB1, RFC2, DBI, CDT1, UQCC2, SUB1, PSMG1, YWHAH, SNRPG, TUBA1B, FOXP1, HSPA6, BANF1, COMMD6, CDC45, SOX4, EIF3I, DNMT1, TRABD, H2AC21, POLA2, TFDP1, CD8A, AK2, CD3G, FEN1, ATAD5, MAP1A, TRAM1, DCTN3, RBX1, SFPQ, YBX3, PRKCB, MYBL2, HSPA4, SLAMF1, PPIA, CCDC34, HMGB2, MYL12A, WSB1, GINS2, PNISR, SSH2, RNF7, NR3C1, VPS29, ESD, CRIPT, TGOLN2, SEC11A, FKBP3, DCTN4, HLA-E, H2AC12, LDHB, RPL27, CD3D, MRPS34, DEPDC1B, CIRBP, NFATC3, CD69, RAC2, GMPS, DAZAP2, FABP5, CDC25B, SF3B5, CDC6, EPRS1, MCM7, DEK, ELOVL5, BUB1, SRSF1, CFL1, ACAT2, ANP32E, ATP5MC2, RPS24, PRMT1, HSBP1, ARHGEF1, SF3B1, ALDOA, ASRGL1, PHB2, PSMA3, EIF1B, CMC2, TAGAP, GNG5, PHF5A, SHMT2, HLA-C, PBK, RPL19, EPC1, COX17, RAD51AP1, FAM111B, THOC3, SEC13, DDX21, ANAPC15, RPS25, PPM1G, ZAP70, PHF14, GMFG, TNFAIP8, ATG101, SUCLG1, RPL18, CDK6, COPS3, VCP, RAD51C, CENPN, TIPIN, POLR3K, MRPS25, HADH, SECISBP2, TPM3, SMC4, RPL35, MCM3, WIPF1, BPTF, PGAM1, ELP5, PRKDC, BAG1, RPS4X, GLG1, MZT2B, RPL30, FARSB, DBF4, NCAPG2, JPT1, EBNA1BP2, TUFM, SLA, CD1B, CCT5, ACAP2, STMN1, RPS18, SKA2, KIF20A, H2AC6, TMEM106C, RPS23, TMSB10, DSCC1, FTL, GLO1, CIP2A, UQCRQ, KIF15, TXN, CD2AP, DHFR, NUDCD2, ATP5IF1, RPL3, PSMD14, DNAJC9, ATP5MJ, SMC1A, ANKRD12, ITM2A, SF3A3, ASF1B, LRRC59, PDHA1, HMMR, CHCHD2, PTGES3, TBC1D10C, CCT3, RB1, MRPL11, FH, RESF1, EIF4A1, SIT1, OGT, SNRPB, PRPF19, GPBP1, KIF2C, RPS3, ABI1, USP39, ARL6IP6, POLD3, SRSF3, CBX1, USP33, MRPL4, CDK1, RGCC, PTMA, DKC1, CLIC1, EIF2S2, RPS27, H2AX, SERTAD2, PABPC4, CD8B, NIPBL, ENO1, UBE2S, BRIX1, SRSF7, MSN, ROMO1, H2AC14, RPL27A, COX7A2, CTPS1, NUDT4, TCF19, SHMT1, CCDC124, UBE2B, LZTFL1, NAA50, PSMA7, TNRC6B, NCAPH, HJURP, RSBN1, CCNL1, CD247, DHX15, LYAR, RAN, TRA2B, NUF2, BIRC5, BRWD1, ARHGAP4, RASSF6, FGFR1OP2, MTHFD2, EXO1, CKS2, NAA10, GSTP1, H1-4, POLR2E, SNU13, RPSA, TPT1, HIRIP3, ANAPC11, HNRNPDL, GTSE1, TTC14, CDK2, MRPL17, TUBA1C, UTP18, CYP2U1, PFDN5, RFC3, ARGLU1, ARHGAP11A, RPL36, ATF3, IL2RG, LMNB1, NUCLEOLIN, NUP62, IFITM1, RPL12, HAT1, UNG, CDCA7, COX7B, REST, NCOR2, NUDT1, MAD2L1, MRPL9, ZNF638, BCL7A, SPC24, NOP16, BZW2, NDUFB9, HMGN2, SNRNP70, SYNCRIP, ARPP21, HNRNPA1, ISCU, RPL26L1, SNRPE, H3C10, RPS29, IFI16, MIS18A, CXCR4, VAT1, TSC22D3, NDFIP1, TRAF3IP3, UBE2C, CENPE, LCP2, ID3, NKTR, EIF1, ADD3, FCMR, STOML2, RANBP1, GGH, PTPRC, H2AZ1, MIS18BP1, HNRNPAB, GPI, R3HDM1, ACTL6A, SPAG5, TBCA, MDM4, PSMA2, MYADM, JUNB, TKT, FOXM1, EZH2, RAD23B, UQCRH, PRPS2, RAP1A, SERBP1, RPL5, SND1, ATP6V1G1, DTL, SNRPC, CALM3, RPS28, KIF23, PRC1, OIP5, RPS21, SGO1, H1-0, H2AC11, MRPS35, PNPLA2, EEF1E1, NAP1L1, NDUFA6, EXOSC5, SASH3, EBP, CCM2, PRDX1, CACYBP, FBXL5, RAB18, RBM5, TUBB4B, TOX4, LIG1, MAX, CD320, SSBP1, ZNF292, FARSA, BOLA3, MCMBP, HSPA1A, POLD1, CCT6A, MDH2, THEMIS, CLSPN, H3-3B, SNRPN, RPS8, MND1, TIMELESS, XBP1, IRAG2, FBL, PRDX3, PPA1, RPLP0, MRPL51, ARID4B, KIF20B, NEDD8, AP2S1, FANCI, TACC3, FDFT1, CENPM, ZEB1, RFC5, PSMA4, CDKN3, NCOR1, ECT2, CD82, VRK1, MRPL20, BNIP2, AKIRIN2, TRAT1, SHCBP1, RPS6, SMPD3, NME1, MZB1, HNRNPU, GTPBP4, MRPL18, KMT2E, HDAC2, SARAF, MAPRE2, RPS9, RABAC1, DDX5, CD3E, CRIP1, DCK, CALM2, FXYD2, GPSM3, ATAD2, KIF14, PELI1, USP15, MZT2A, SEPTIN1, HNRNPA2B1, C1QBP, MRPL27, SBDS, HNRNPF, EEF1B2, RUVBL1, LDLRAD4, TOP2A, ELOB, CCT8, BRCA1, ODF2L, PDE7A, ZFP36, LTB, PFN1, CCNB2, UQCRC1, ZFAND2A, PHF19, KIF11, CBX5, MRPS12, TPX2, POLR2I, HMGA1, MAGOH, LRR1, TIMM13, NME4, WDR76, RPL7A, DARS1, RALY, UPF3A, MRPS15, CDCA7L, TXNL4A, EIF4H, ZC3HAV1, RRP7A, PET100, FDPS, ATP5F1B, DUT, NME2, RPS2, BCL11B, PRIM2, BDP1, SERINC3, ANKRD11, LSM4, SKAP1, AFF4, N4BP2L2, TCERG1, TBCC, H2AZ2, RPL14, FADS1, POLE3, EPHB6, LAPTM5, GGCT, NDUFS6, ZFP36L1, AUP1, LEPROTL1, RBBP4, CD4, SNRNP40, SPC25, MT-ND2, WDHD1, ANP32A, ACTR2, CDK5RAP3, CKS1B, PTP4A2, GNA15, CHD2, CCDC91, POLR2H, CDCA4, FIRRM, UBXN1, CDCA2, ARL6IP1, TFAP4, AKR1B1, HPRT1, AHSA1, XRCC5, GRAP2, PPP2R5D, SNRPD3, HSPBP1, HNRNPD, IPO5, NUDT5, AQP3, CDKN1B, RSL1D1, RPF2, SRSF2, PSMA6, SAFB2, RPL41, RCC1, DHRS4L2, EIF1AX, SH3BGRL3, SSRP1, POLR2F, TPGS2, MAP1LC3B, TRAP1, TMSB4X, CENPX, PRDX2, SAE1, CHORDC1, RPL10A, BAZ1B, NDUFAB1, ITM2C, RPA2, WAS, MRPS7, GART, CHD9, THOC6, IAH1, MOB4, AEBP1, CKAP2L, TRA2A, CARHSP1, DTYMK, GADD45B, SCCPDH, NOP58, PAFAH1B1, RAG1, ATP5MF, PRRC2C, PHB1, ILF2, GRSF1, SNRNP25, PKM, NAA38, CYCS, PRMT7, NCAPG, ELOVL4, SATB1, PEBP1, RPL21, ISG15, CCT2, LSM3, TROAP, PSAT1, ACSF3, FKBP1A, HNRNPA3, STK17A, HMGB3, HBS1L, MCPH1, PCNA, INCENP, NUDC, KNSTRN, CD53, ATRX, PCLAF, PUM3, PTBP1, EEF2, AURKA, RPL36A, VAMP2, ATP5F1A, YIPF4, NAA20, DDIT4, TMED4, SH3TC1, POMP, RPL18A, SLIRP, MTHFD1, SNRPD1, PDIA6, SEM1, HSPA9, IDH2, RCSD1, CD1C, CUX1, TXNDC17, RRM2, H1-5, RPL4, NUTF2, TIMM8B, HLA-B, S100A11, MSI2, PRIM1, YBX1, PAICS, POLR2K, NABP2, CDC25C, PCBP3, MT-ND6, CEP55, KPNA2, SNRPA, EEF1G, BTG2, LSM7, DDX6, RFC4, ARID4A, CDK2AP2, OLA1, DIAPH3, LIME1, MTFP1, HAUS4, RSBN1L, TASP1, HMGCS1, PHGDH, NDUFB2, LAGE3, CHURC1, HTATSF1, METAP1, MRPS26, AKAP9, NEK2, GSTK1, HELLS, RPL22, CGGBP1, PPP4R3B, SERINC1, OGA, MCM6, AKR7A2, CDK4, JUND, DCTPP1, HMGN3, DDX3X, CCDC167, PA2G4, GRB2, GPATCH4, PSMA1, YEATS4, CHAF1A, CLNS1A, SMS, CALCOCO2, ZNF24, SELENOW, ZNF22, SLC38A1, CDC20, RPS5, NEIL3, CHEK1, CNN2, BBX, PLK1, CAMK4, KIF18A, BTG1, SLC1A5, H2AC13, EIF4A2, ID1, H2AC16, ATIC, C21orf58, POLD2, GMNN, CDCA5, IL7R, NDUFS5, RGS10, ATP5F1C, DYM, TFAM, VOPP1, TNRC6C, RHOH, ATP6V1H, LAT, SPDL1, ADAR, ARHGAP15, UBC, RPL34, GAPDH, RNF149, SEC11C, COX8A, SFXN4, LDHA, CENPK, ITGB2, APEX1, CD164, CEP78, PSMD7, NDUFB7, WDR18, MAD2L2, CDC123, MRPL37, CCNF, PSME2, ATP5PF, DNAJA1, CD1E, MICOS10, CMSS1, TMOD3, MSH6, CD38, SYNRG, TMEM97, PSMD1, NCAPD2, EIF5A, SIVA1, VDAC1, IL32, MCM10, CHRNA3, MCM4, DAZAP1, CENPF, HCST, CEP128, UQCR11, PPP1R15A, PSMC3, SLC25A5, ATP5MC1, KIF22, USP1, NCK1, HMGN1, MRPS23, PRKACB, MRPL57, ELF2, GALNT7, SLC25A6, MZT1, MTIF3, RPL7, TUBG1, HNRNPM, MRPL14, CCNA2, CD99, PARK7, ARL6IP5, BARD1, SLC38A2, CHIC2, PSRC1, CTNNAL1, PSMB2, CELF2, STAG2, NDUFA12, KIFC1, IMPDH2, MACROH2A1, TAX1BP1, TOMM5, AHCY, SLBP, JUN, NFKBIA, NIFK, HNRNPC, GOT2, H2BC9, ITGB3BP, GABARAPL2, NASP, NAE1, E2F2, DPP7, TTK, CENPU, CENPH, SH3GLB1, RBL2, CD37, SGO2, TK1, TSHR, PNRC1, POLR2D, SRRM1, PTPN2, IFRD1, CCDC18, NPM1, HLA-A, CENPA, HMGN5, CYC1, PDAP1, PHF3, LAIR1, DNAJB1, TTF1, ELAVL1, CHI3L2, PDCD5, YWHAE, SKA3, MNS1, GOPC, MARCHF7, YARS1, CSE1L, NCAPD3, BUB1B, ALOX5AP, APOLD1, NR4A1, TYMS, ASPM, REL, RNASEK, NAT14, HP1BP3, RBM3, ACYP1, CBX3, H3C2, RORC, RPLP1, CCND3, GDI2, SKP2, UBE2V2, G2E3, NUSAP1, PAXX, DNAJB6, RBBP7, HSD17B11, TPI1, CDCA8, SLC25A3, RNASEH2A, COX6A1, COX5A, SRPK2, PDZD11, B2M, CKAP5, EIF2S1, RUVBL2, ACIN1, DSN1, DYNLL1, LUC7L3, MDH1, RAD21, FKBP4, COXFA4, RPS15, MBNL1, PRR11, POLD4, NTMT1, YWHAQ, PHF20L1, MAGOHB, SUMO1, HMGB1, AKIRIN1, FBXO5, RNASEH2C, EMC9, MIF, TIA1, PNP, ZWINT, MYCBP2, AZIN1, POLR2L, GCHFR, LCK, S100A10, CCNH, CCNE2, DCAF7, RBBP8, HDDC2, PSMB7, RBCK1, GAMT, ISG20, CLK1, BEX4, PPP1R12A, XRN2, SLC43A3, ITGA4, UCK2, RNPS1, PTCRA, RRM1, NDC80, BID, CCT7, UHRF1, ESCO2, SUMO2, TIMM50, METTL26, SRI, RPLP2, POP7, IL16, TXN2, EIF4A3, AURKB, TECR, NDUFS3, SEC62, CYFIP2, ELF1, RPL13A, PGM2L1, CCNK, NOP56, DEPDC1, CNOT2, MXD3, EIF3L, FIBP, JMJD1C, RBBP6, MCM5, TEX30, DYNC2I2, H4C3, H3-3A, UBA2, CD2, NSD2, RPS14, FBLN5, MELK, CAND1, PSMB5, ATP5MC3, RPL39L, GNL3, LBH, RPS27L, HSPB1, MRPL3, RPS12, HES4, NHP2, PDCD6IP, PIAS1, NOLC1, RAD54L, VBP1, SP110, FAM111A, COX6C, CCR9, ITM2B, SLC1A4, RPL23A, RPL15, XRCC6, ERH, RPA3, TXNIP, PPP1CA, BUB3, PPP4R2, DLGAP5, LIMD2, SAC3D1, P4HB, TAOK3, NDUFS8, ANP32B, PSMB1, TMBIM4, IPO7, ODC1, MTRFR, TAF15, CFAP20, ACOT7, SMG1, SUPT16H, ZFAND5, CDCA3, BTF3, POC1A, NUCKS1, CNP, PSMB3, KLHL23, LETM1, RPS17, GDI1, MRTO4, MCM2, SMC3, UBQLN1, HSPD1, HNRNPR, SRP9, CLTA, SRRT

Column: 41467_2024_51767_MOESM11_ESM.xlsx-Figure_1d-features_plot
Genes (64): TNFRSF1B, CD4, CCL25, TAGLN, CD8B, HBG2, IL7R, DCN, UBE2T, MS4A1, HBG1, IFITM1, LCP2, TOX2, RAG2, HLA-DPA1, ACKR1, BCL2L11, PTPRC, ABLIM1, TYMS, CD19, NKG7, PTCRA, TNFRSF25, RAG1, PLVAP, TFF3, S100A9, IL32, CD27, KLRB1, CD79A, NTS, IL4I1, CD8A, CD3G, FOXP3, NCOR2, KRT17, SELL, LILRA4, ACTA2, CCR9, CD3D, CCR7, IL3RA, GNG11, GZMK, CD24, C1QC, UBE2C, HLA-DQB1, KRT19, COL1A1, SMIM24, IGLL1, S100A8, GZMM, CCL4, ID3, C1QA, SLC16A3, TOP2A

Column: 41467_2024_51767_MOESM11_ESM.xlsx-Figure_2j-ligand
Genes (21): COL4A2, CXCL12, COL6A2, LAMA4, LAMC1, CD99, HLA-C, MDK, HLA-E, MIF, JAG1, COL6A1, HLA-B, APP, COL6A3, COL1A2, FN1, HLA-A, MPZL1, COL4A1, COL1A1

Column: 41467_2024_51767_MOESM11_ESM.xlsx-Figure_2j-receptor
Genes (8): CD8A, CD74, CXCR4, CD8B, MPZL1, CD99, CD44, NOTCH3
